Paper: PMC9846543 (part 5 of 6)
Source: Rummagene, which extracts columns of genes from supplementary tables. Genes are given as human symbols even where the study used another organism, and not in the table's order.

Column: Table1.XLSX-Sheet3-Unnamed_5
Caption: Click here for additional data file
Genes (1953): FOLR1 DNAJC18 C1QTNF3 SFN PDIA2 CRYAB MIXL1 AIF1L CDHR5 CLEC9A TPSG1 ACTG2 SSBP2 HEMGN HAS1 SMOC2 ABHD8 DPT RAB27A LMOD1 ACSL5 APOBEC1 IL16 ANTXR2 GLIPR2 PTH1R PLCD1 PITX1 IDNK MEP1B TAGLN CRNN GDPD2 KRT24 ENTPD3 PHGR1 NPY2R CLDN5 PDILT PTGER4 SLC39A2 DEFA6 MALL GJC1 THSD4 TAC3 HADH TCL1A GPR15 FAM177B CEBPD CABCOCO1 SCTR NR3C2 ABCA4 FABP4 PPP1R36 GABRB1 CDH22 SPMIP8 ALDH3A1 CD1C CCN5 PLCD4 ZNF626 RHOJ ENPP3 SPINK8 GPR15LG COX6A1 SIT1 KCNE2 MST1 SLC10A6 MYOT NT5C1A CREB3L3 BPIFB2 HPCAL4 DMAC1 NMBR KCNN3 AVP ATP2B3 PTN SOX17 NKX3-1 LGALS7B GAST CNGA3 TXNIP CRYBG2 PRR4 ARL14 MICALL1 RPL23A TENT5B SVOP KAT2B CES3 CRHBP XKR4 RSPO2 SLC7A8 LDHD NPR1 CYP2C18 PIP4P2 VAMP8 TCF7L1 SPRR3 PM20D1 RIMS1 TMEM88 PVALB ADH1B MAPK3 MS4A18 PPP1R14D MYL4 IL5RA MAP6 CTNNA3 BMERB1 NRG4 CCKBR AKAP6 ANXA1 STAB2 TIAM1 ALOX12 NDRG2 CLCNKA MT2A LRRC4 ADRA1D TMEM108 MAP1B RANBP3L GRIA2 CCR10 AR ANKRD35 C22orf42 PKLR FHL1 HTR5A REEP1 CFL2 SI PRAP1 TAGLN3 TMEM74 LILRB5 MC4R RAB6B PRH2 GUCA2A MICU3 ID3 MS4A8 MGST3 SPAG4 MED11 SERF2 HBB PPL DYNLRB2 FLRT1 TEX26 TMEM255A TAFA4 TMEM35A PRKCB SPRR1A MAS1L TPSAB1 HSPB6 VAT1L STMN4 GATD3 SPARCL1 BTC GDF5 SUSD2 DCLK2 EPHX2 TINCR TM6SF2 CYSRT1 ART3 CPA3 FAM181B PLA2G12B TUBB6 MXRA7 MYZAP C22orf23 RBP2 RPS25 NGF ZNF750 SLC39A4 KRT6B PENK RTN1 CPA4 FRMPD3 DAND5 ISL1 KCNA1 ACSM6 NEU4 KRT78 ST6GALNAC1 PFDN5 DHRS7 INMT NCR3 CALML3 GFRA1 FAM180B SGK1 NANOS1 GALR1 SLC6A19 JAM2 SPON1 TMEM120A ISG20 FAXDC2 NRG2 AGTR1 PYY WNT4 PLA2G1B SNX31 DHRS1 SMIM22 TMEM59L TMEM217 HTR7 GPD1 LCE3A GSTM1 GHSR KANK2 LYLDT1 DUOX1 XCL2 GNAO1 PLAC8 C16orf86 TXLNB PPP1R12B KRT3 CRABP2 GUCA2B NDUFS7 CFAP221 TM4SF20 DAB1 REEP2 FAM135B CFD FRZB DIRAS1 C1QTNF2 ZP1 SLC7A14 AKR1C1 RNF223 PSD SMIM5 LANCL3 SLC5A11 CHST5 CDH10 SLC49A3 APOB LMOD3 XCL1 GPR12 IRX4 MRPL33 RBP7 EDN3 SLC13A2 PKIB ZBTB16 CPO MEI1 ADH7 C14orf132 SPINK2 HOXA4 UQCR10 NXPE4 TUBAL3 NGB MAP3K20 KRABD1 LDOC1 VSIG10L VEGFD PHOX2A SDR9C7 ACTC1 CD300LG DHDH GGTA1 SERPINB4 SELENOM PLIN1 BCKDHA FAM229B MFAP4 KCNK7 FAM110D PPY DGKG NDUFS4 SLC16A7 ESRRB EMP3 ETV2 PEPD KRT222 DEFB124 TGM1 VLDLR NACAD ADH4 BHLHA15 GSTM5 SH3GL2 LEAP2 RNASE4 HLF RPL18A ATP5PF PSAPL1 ANKRD63 CD52 SLC28A1 MGAM LRRC10B GSTA2 CLU LMAN1L VGLL2 FMO4 FABP2 EIF4E3 VXN SERTM1 CELA3B SH3BGRL TTLL7 GPRC5D SLC26A3 SLAMF7 PLIN2 PRRT1 SLC35G1 FKBP1B RIPPLY2 TNXB CGNL1 CAP2 ITGA7 TNNI3K LEP APOC3 PDZD2 PACRG RDH5 KRT27 CYP2J2 SORBS2 CYB5A ATP2B4 RPS3A ADH1C ACADL GSTA3 PCP4 NQO1 SLC6A11 DEFB131A NDUFA3 RHOF PCSK2 BEND5 ZNF385B TRPC4 KLF2 SYNM BFSP2 BAALC FBXL22 CD27 GALNT15 TFF1 FAM107A CA11 XDH ZNF135 NXPH3 FAM3D TNFSF12 FZD10 SMDT1 FAHD2B PRPH TCEA3 PDE4C RAB9B RBM20 ARC CLEC10A SMIM10L2A CCDC160 CAPN9 SLITRK5 APOBEC3A NOS1 MUC21 GCSAML TPSD1 TMEM154 B3GALT4 RADIL OST4 B3GAT1 CHP2 EIF4EBP3 ATP5PO MPC1 B4GALNT3 PLAAT2 KCNJ15 PLPPR5 VWC2 GFRA2 MSANTD1 CLMP REG3A CDHR2 SDCBP2 ASAH2 GCNT2 KCNK16 ANKRD9 KLRB1 MAL C17orf107 DYNAP SKIDA1 CCDC69 SLC7A9 SRPX C1orf210 CIMAP2 RYR2 CKM ACER1 RAP1A KLK13 MT-ND6 CPA1 TCEAL3 DCAF12L1 SHISA9 DIRAS2 TEKT3 NME5 INPP5J S100A12 LYZ LYPD3 KCNB1 MYRFL CYP2D6 ACER2 LGALS12 NKX2-3 MTUS2 SLC31A2 CLIP3 DCTN3 FILIP1 APOA1 NUPR2 SIDT2 GPR22 HLA-DOB PBX1 KRT20 GRHL3 PTPRN FLG ZG16 GCG CLIP4 BAG2 PALLD CEACAM20 PRDX5 ALKAL2 S100P SLC52A1 SULT1A1 OCEL1 ANKRD31 GKN1 PRICKLE2 RASA4B UPK1B ITGB7 FAU CHAD USP2 BST1 TXN2 ARPP21 JPH2 TTC9 PDZK1 FAM3B FBP1 ELAVL3 DES TCEAL1 INAFM2 FABP1 SBSN MT1E BNIPL TMOD1 MSRB3 SSR4 CCDC89 CIBAR2 SERP2 ROR2 METTL24 ATOH8 SLITRK3 DSC3 SCGB2A1 ERICH4 IL17B ADRA1A KCNK3 AARD SOSTDC1 PIRT ZNF536 CD8B2 CSRNP1 GLRB CDHR4 CRYBA2 GSTM3 GJB6 PXMP2 AQP3 NPAS1 SSUH2 OLFM1 ADTRP NIPAL4 HSPB8 SERPINB13 TMEM132D HSPB1 CCDC159 MAF ANGPTL1 TCEAL7 HSPB2 NSG2 NIBAN1 MYOM1 GABARAPL1 S100G SLC35F1 SLC2A7 PHOX2B TMEM256 FAM110B MYMX HCST PLAC9 CHST9 FXYD3 CNGA1 ACSF2 SLC28A2 DNASE1L3 CNRIP1 SHISAL1 KRT15 FGFBP1 ADHFE1 TRIM50 SLC15A1 ADAM33 MT1F BLOC1S1 SPINK7 CA14 CCDC110 LTF SOX7 NAP1L2 FAM181A MEIS1 GRID2 CARTPT NCKAP5 ABHD6 C17orf78 PDE9A CD36 C11orf86 PIM2 VSIG1 GSG1L DCT TCF21 FAM25A BTNL2 VSTM2A MLLT11 MYL9 SPHKAP DCN NDUFB7 TZMP1 ENAM SORCS3 GRP NME4 LPAR1 CYBRD1 CAPN13 ALK PRH1 GRIK3 SACK1A NAT2 SCN4B TRARG1 TNS1 NPAS3 FXYD1 POLR2F PKHD1L1 CCDC178 TMEM266 ATP13A5 MS4A2 ADGRG2 CHGA STMN2 TUNAR MME MSRA RPRM PDXP EGR1 ANGPTL6 RRAD LIMS2 CD48 FAIM2 NXPE2 GCOM1 BTG2 ACKR1 NUDT10 WFIKKN2 FCN1 TACR2 C16orf54 COX5B CNFN SERTAD1 TMED6 MUC5B CD79A GBP6 CCL21 ECSCR CDK15 LTBP4 SYNGR1 GIP SLC16A9 RERGL RHAG MT1M CHL1 GRPR SOWAHA MFAP5 RND2 FEZ1 PALM ANK2 HSD17B8 ID4 MYOZ1 ZCCHC12 STON1-GTF2A1L OTC DUSP19 MDP1 C14orf39 MMEL1 CNR1 PTGER2 TSPAN1 BPIFB6 ZDHHC15 ALKBH7 SACK1C XPNPEP2 C19orf33 SUCLG1 SPRR1B CRADD SSTR1 ENTREP1 LYPD6B VIT SMAD9 ABAT CYP4F2 KRT6A CLIC6 CNN1 PCK1 CLCA2 MLNR TCIM ZNF185 SERPINB2 AOC3 REEP6 PRIMA1 RPS6KA6 MBOAT4 ZFP36 RBPMS CACNA2D3 TFF2 FRRS1L SMPD3 HOMER2 TRIM55 IL1RAPL1 ANKS1B CASQ2 MAGI2 GNG8 ICAM3 CIDEA HBA1 SLC60A1 JAKMIP2 SMARCD3 ERO1B ZSCAN18 SLC46A1 TP63 OLFML3 AVPR1B WSCD2 ARHGEF26 NPTX1 SLC5A7 SLMAP CMA1 CITED2 AKAP19 CYP11A1 TPM2 STK32B FUNDC2 KL ARSF CAMK2A RHOB TMEM196 CLCA4 GPM6A NRSN1 ACE TMEM54 LYVE1 RNASE7 SLC2A12 SORCS1 SLC67A1 PRNP ANXA10 TIPE3 ZMAT4 GNMT DUSP26 CAPN14 ZNF365 FBLN1 FAM117A CRISP3 ARK2C CLDN8 C1QTNF4 KCNA2 RGS9 CHRDL1 IRX3 RGMA ENTREP2 CH25H CSN3 BLVRB EREG SERPINB12 WNT6 ZCWPW2 PTH SV2C CFP INKA1 KIT CIMAP1C SMIM1 C10orf143 AMER2 SLC25A20 TCEAL2 RNF112 DPP6 COL21A1 TMEM240 PCARE TSPYL2 ELL2 JUND NDRG4 UGT1A3 MXD1 ITGB1BP2 CASTOR1 GRIN2A MAB21L3 SNCG PNLIPRP1 ASPDH MAGEE1 COX7B TMEM238L S100A1 DUOXA1 SNCA AOC1 TUBB4A HBEGF GLDN PLP1 SGCA SAT2 CPNE5 BMPER DSTN SLC2A5 TLE5 PAX9 TRIM29 SMIM24 RRAS IVL FXYD7 DHRS11 NEXN TMT1A TSPAN2 C14orf180 UGT1A5 ACOT12 UGT1A1 SLC5A1 SLC5A4 SYNPO2L LIX1 PID1 OAT LIPF GPR25 MMRN1 CDH19 C6orf58 ADRB2 VSIG2 MRGPRF PDK4 TGM3 DNAJC4 GPR52 SLPI PIERCE2 SCUBE1 SLC26A7 FEV GMPR SLC46A2 FBXO32 ITLN2 P2RY2 ACKR5 EPGN SPX MYOCD ARHGEF25 SPATA4 NUGGC SEC14L5 SOD3 KGD4 ATP2B2 LGALS9C PGLYRP3 UGT2B15 SCNN1B SLC2A4 CCDC107 ADA TMEM100 CRYGD CDH20 PRUNE2 GADD45B SLC9A9 SHISA6 SHF RYR3 INPP5A RNF150 ATCAY ADAMTSL3 NRN1 SLC25A4 SLC25A34 PADI1 KCNJ16 PDE1C BBOX1 CYP27A1 ADRA1B SMIM10L2B MASP1 AQP11 ANGPTL7 GCNT4 IGSF10 UGT1A10 TGM5 TMPRSS11B NPY GLUL SLC6A4 LRRN4CL SCARA5 PLPP7 CLDN10 SULT1B1 SULT2A1 GGT6 TMEM150B NCCRP1 SLC9A4 PLIN4 SLC7A3 TM7SF2 MS4A15 MRAP2 PHYH AS3MT SLC22A17 B4GALNT2 MAGIX KIRREL3 KRT13 ADGRB3 ADARB2 CHAC1 PLCXD1 C8G PHYHD1 ADGRG4 NHERF1 NRXN3 SUSD4 P3H2 ETNPPL RAET1L BTNL8 STON1 FAT2 RHCG LGI4 SPINK1 C3orf70 ATRNL1 FCER1A PTGDS GYS2 CTF1 LHPP HACD1 SVIL FKBP5 SPRR2A DMD BDH2 ADGRL3 ITPKA HEBP1 TCEAL5 KCNMB2 MRGPRX2 FABP12 SPAG17 PTGDR2 CADM3 CPED1 SULT2B1 CHRM2 GLP2R PTPRZ1 ACY1 CABP7 HAS3 ATP5F1D RPL9 IRF4 TPRG1 MRPL34 SNTG2 ALPI ENPP7 TMEM61 GLIPR1L2 SCNN1G IGLL5 ECRG4 LONRF2 GLTP FRMD1 GSN CXCL14 TMPRSS6 SFRP5 MOGAT3 SMIM10 MS4A10 ELAVL4 KLF15 ILK FADS6 FOXF1 LCT DERL3 PGR GLOD5 CA1 PTGR1 PRSS27 GAS1 LIFR TMEM40 SCEL F11 PSCA CST11 GPR146 MLIP GNG7 LRRC66 KCNH2 RPL32 SFRP1 PAIP2B AZGP1 SMIM9 NLGN1 LRRTM1 DCAF12L2 SLITRK4 APOBEC2 ATP1A2 TM4SF5 KRT1 SCGB1D2 SYCN ABCG5 ZBTB7C NUDT22 CSRP1 NR1H4 ADAD2 DGKB PER1 TTC36 NTN1 ZNF415 CAPNS2 G6PC1 TSPAN7 ADRB3 UGT1A7 LARP6 AKR7A3 MKX UGT2B17 GSX2 RBKS BCO1 NPPC KCTD11 SLC2A2 RNF122 TUSC1 RCAN2 LPAR3 NDUFA1 SALL2 BTD EML1 SELENOW PTGS1 SOX15 UQCRQ HERPUD1 NCALD UNC5D CORO2B POPDC1 CLDN15 SCN7A LCN6 TXNDC5 ANKRD37 KRT4 HHIP RBPMS2 KLB CCER2 ZDHHC22 KAZALD1 CNKSR2 DEFB1 PRKN LDB3 MYOZ2 NPAS4 NDN JCHAIN SPEG ABCG8 FFAR3 DHRS7C ID1 ABCA9 PINK1 RORC SOCS2 MSTN MYL2 CIDEC LGI1 TMEM82 AQP4 KHK ZNF582 HIF3A ST8SIA3 PGA3 EPHA7 EPHX1 KCNA4 HSPB3 NBEA PPP2R2B SLC27A6 STBD1 COL23A1 CPA2 NAP1L5 GHRL FMO5 TSPO ENTPD8 LINGO4 MSMB SYT10 GPIHBP1 TRIM40 PDZRN4 PKIG FGF2 GPM6B GRIK2 HRCT1 DUSP1 PTRHD1 CTRB2 HHLA2 ALDH6A1 MAB21L2 C1QTNF9 TST HDC BCHE KCTD8 KLRF1 OTOP3 MYL6 ACKR3 MAOB CYTL1 CMTM5 GYPC LGALS9B MYO1A COL4A6 CDO1 ROGDI ALOX15B AK5 IFTAP CNMD NPC1L1 HRH2 SELENBP1 TUBA1A UBE2QL1 PMP2 DUSP5 CAB39L MRPL54 CACNB2 CACNA1H CA2 FOLR2 PRKAA2 TMEM253 PRDM16 GKN2 KCNQ5 RNASE1 DYNC1I1 ANXA8L1 SERTM2 GLYAT KLHL41 ST6GALNAC6 CHADL PEX11G SULT1C3 ADCY5 SEC11C CLTB PGLYRP2 CYS1 PDZD4 SMYD1 MGAT4C GPR78 TEF TMEM71 TMEM178A AKR1C2 HOXA5 S100B ABCA8 RABAC1 CCNA1 TMEM92 CLEC4G C1QTNF7 F13A1 BMP5 BAD RTL8B CDON PDE7B CHRNA3 MPPED2 CTSF RASGEF1C SIGLEC11 CPE PTX3 RXRG KY CNTN2 DIXDC1 EMID1 ITIH5 TNFRSF17 GPT UCHL1 PLCH2 C16orf89 MUC22 GAMT TNFRSF8 PDLIM4 LURAP1 CLEC20A NKAPL CBX7 CYP3A4 POPDC2 IL1RN FUT9 ZNF688 PCDHGB7 INA GDPD3 ACACB SORBS1 KLRC1 CKB TWIST2 MAMDC2 TMEM37 COX7A1 CRCT1 CSTB SELENOK DPP10 SULT1A2 C8orf48 A2ML1 AADAC OTUD1 CSTA FOXF2 CLEC3B HTR1E PRADC1 ARHGAP10 NRXN1 TBX10 RAB33A CELA2A RTL5 MPP7 PLN PKIA ATP4B DNAJB5 ACMSD ITLN1 C1orf115 PTF1A TREH GATA1 DIRAS3 TMPRSS11D EMILIN3 SOX21 MYEF2 MRO PLA2G2C PMP22 LRRC3B FGL2 GRIK5 GZMM RIC3 HPGDS FGF13 ADAMTS1 KCNN2 PNPLA1 C3orf18 TCERG1L BCAS1 NDUFA2 FOS GPAT3 CISD3 UQCRHL ALDH1A2 TRIM74 MAB21L1 IGSF11 LRFN5 CYP4F22 TCEAL6 GNG11 MOGAT2 PPP1R3C LTC4S NCR2 TPD52L1 VIP SCARA3 PDE2A NNAT DSC2 CAV1 COL4A5 SLURP1 DEFA5 ASPA RASL11B CYP2C9 PCOLCE2 SPTSSB SERPINB11 OLFM3 OTOP2 SST AKR1C3 CXCL17 CADM2 MYOC CCL28 MAPK10 AGMO MKRN2OS POU2AF1 ANXA8 ASIC5 MAGEH1 FABP5 LY9 DUSP21 RGR COX7A2 NCS1 GPR155 CHIA TMEM79 EFS CYP1A1 IFI27L2 LGALS4 SNAP91 LRRTM3 ANG CCL11 CD160 ELMOD1 MT1G PRKAR2B NRP2 FOSB ABCG2 LY6D USH1G SPINK5 NSG1 SH3BGR CBR1 SETBP1 MYRIP SCIN DNASE1 TMEFF2 SELENOP KCNIP2 RPS6 DENND2C CASR CCKAR TMPRSS15 CYP4F12 AAMDC ZNF540 ASB2 SLC5A5 PYGM KLK12 NAT8 UGT1A4 MMP27 NIM1K LMO1 EFCC1 ANGPTL3 RAB37 PIM1 IGFL1 CXCL12 CA7 C8orf88 ANGPT1 ACE2 VIPR2 SYNDIG1L ASB11 KLF9 ACAA1 NDST3 SLC17A7 SLC16A11 KCNA3 PAMR1 JUNB FLNA GSTA1 ZNF853 ANPEP PNLIP S100A9 GPRASP1 PLLP PNCK PIPOX KIAA0408 STAP1 HBA2 CDC42EP5 PNOC ADAMTSL1 GFRA3 C7 SLC51B PRRT4 KCNK17 PARD6G LRRC26 ACY3 AMT GPX3 CLEC3A ANGPTL5 ARMCX1 ATP1B2 BNC1 CES2 RAET1E PMM1 NAALADL1 CHRM4 OPCML DMRTA1 GALE LRCH2 PLEKHO1 IRX1 CLUL1 SLC10A4 ANKRD53 FSIP2 SMTN NR0B1 PINLYP SOAT2 RNF225 NCAM1 FAT3 INKA2 KRT33A COX8A NKX6-2 HSD17B6 CWH43 C11orf96 SLC23A1 TMEM220 DPEP1 GFRA4 MUSTN1 EPN3 SSC5D DMPK SCUBE2 EAF2 ATP6V1G2 TSLP CELA3A ACADM STAC2 COXFA4 ALDOB AKR1B15 APOA4 CDKN1A ASPG CCL25 CTSG CTSE AKR1B10 JDP2 HOXA2 PLD5 TGFB1I1 SLC51A GREM2 TPM1 CHAT SEMA6D HPGD CPNE6 RAET1G ENTPD5 GPER1 SECTM1 BPIFB1 SEPTIN5 TRIM73 MLN SNCB HAPLN1 TMEM171 CAVIN2 REP15 HS3ST6 NAA38 HMGCLL1 BDKRB1 IFI27 TKFC CHRM1 CBLIF CHODL P2RX2 ENPP6 LRP1B NOVA1 PEBP4 ALDOC MT1H SHBG MTLN TUBB2A GSTM2 NR4A1 TMPRSS11E RBM24 NR1I3 LVRN RFX2 IMPA2 NEUROG3 ACOX2 DHRS4 NUDT7 RIPK4 BEST4 RAI2 S100A8 COPZ2 RERG AQP7 CST3 CAND2 INSYN1 SMLR1 SLC5A9 ATP12A RFLNA PDLIM3 MTURN AMPD1 CTRC SCGB3A1 HTR4 MYLK ENDOU HSD17B2 ANO5 NPTX2 CALD1 TCN1 IGFBP6 C12orf57 VILL SLITRK2 NECAB1 GUCA1C PLA2G10 NDRG1 FOXI2 PLCL1 PDZRN3 P2RY14 C3orf85 MADCAM1 PKP1 AQP10 SPAG16 RILP GPR42 COX7C PIANP KIF5A ERLN BHMT2 GABRA1 CYSTM1 MAOA CYB5R1 ADCYAP1R1 TIMD4 KCNMA1 MT-ND3 PGA5 BARX2 F13B FBP2 FGF10 PBLD ADAMTS15 FAXC PTCHD1 PCP4L1 PCK2 MAB21L4 PPP1R1A FOXA3 STATH SRARP NPY5R CCDC146 TMEM25 PDGFD SCGB2A2 TMPRSS11A APBB1 SBSPON DOCK3 KLF8 IL36A TNFRSF13B EPM2A MT3 GGN MPP1 MARCHF2 AMTN PGM5 KLHDC8A PPP2R3A ACTN2 VAMP2 CRYL1 MYH11 NR4A3 SIX2 ESRRG KCNA5 FXYD6 MYH7 GPA33 FOXN1 GRIA4 TENT5C SNRPN NLRP6 MTTP SYNPO2 MGST2 BTBD17 ASXL3 PLCXD3 CHCHD10 CCL14 CERS3 JSRP1 AKR7A2 NRG3 UPK1A C1QL1 CTRB1 PTGER3 KLK11 DGAT1 CPB1 FGFBP2 SLC5A12 BTNL3 MT1X TSC22D3 EMP1 GJB2 TP53AIP1 DLG2 SNTA1 KCNJ13 BMP6 PCDH10 PCDH9 ETFDH PPP1R14A NR0B2 RGS5 HSPA2 ATP4A ACKR4 HBM VSIR MORN5 LRRC4C LYNX1 TMEM252 FERMT2 LGI3 TOX GPRC5C NEFL PGA4 SLC16A12 LMO3 FBXL7 CEND1 DSG3 TGFBR3 LRRC3 CDA ACTA2 TMEM38A RNF222 KRTAP3-2 NEXMIF GADD45G CLPS TPSB2 PLIN5 MEP1A ATP5ME RDH12 FFAR1 GAP43 TMEM236 UNC45B MICOS13 PRAC1 FOXP2 UQCR11 HSPB7 AHSP S100A14 TIMP4 VPREB1 BMP3 IL20RB NEGR1 CALY P2RY12 FNDC5 SMPX MAPK4 RAB30 SHISAL2B HIGD1A AXDND1 SOBP BEX4 CLIC3 CKMT2 EPHA6 PITPNM3 SLC18A3 MFSD2A CCDC106 MZB1 MT1A SGCE LHFPL7 CHRNB4 ACADS KLF4 KCNMB1 ITM2A RGS2 WFDC1 BARX1 EDN2 HAND2 JPH4 TMIGD2 PRDM8 FTH1 ABI3BP UGT2B7 NEFM CNTFR ECM1 CORO6 CLTRN COX6B1 NFASC TAC1 MYPN ANKRD65 HIPK4 HAPLN2 ARHGEF37 S100A2 ARL4D ENHO ELANE OSGIN1 RGMB ATF3 KCNIP3 ADCYAP1 SCN2B CYP4B1 PGC ASB5 ZNF471 SGCG KRT5 FRMPD4 SCG5 DACT3 B3GNT8 SYT16 RHEX ABTB3 GHR ZFPM2 PI16 CFC1 GRIA3 SNURF PKNOX2 CLCA1 PDLIM2 GH1 DEMA1 CPEB1 GLRX SERPINB3 LRAT RNLS NIPSNAP3B FOXD3 RPL27 LY6H SLC8A2

Column: Table1.XLSX-Sheet4-Unnamed_12
Caption: Click here for additional data file
Genes (9): GABRB1 KRT27 PRH2 MUC5B PNLIPRP1 BPIFB6 CNMD SRARP SCGB3A1

Column: Table1.XLSX-Sheet4-Unnamed_15
Caption: Click here for additional data file
Genes (6): CNMD KRT27 SRARP SCGB3A1 GABRB1 MUC5B

Column: Table1.XLSX-Sheet5-Supplementary_Table_5_The_univariate_COX_propotional_hazard_regression_analysis_of_three_groups
Caption: Click here for additional data file
Genes (498): SLCO6A1 C1QL2 ADAMTS12 RAD54L CLTRN LOXHD1 GRIA2 MAGEH1 CLSPN SMIM10 FAM9B MLIP PCOLCE2 C9orf50 FCHO1 ORC1 TSPAN7 KIF24 C11orf86 LYPD8 TMTC1 ALLC ABCG4 ZNF367 PRAC1 GAMT IGFN1 ARHGEF37 PLA2G5 C6orf15 ADAM18 OR10A5 IMPG2 SLC9A9 KCNA7 TWNK SSX4 SLC45A2 CPA4 MCEMP1 P4HA3 APOB RGS2 CIT TLE7 ADAD2 MKNK2 GADD45B HAND1 TM4SF5 SLC1A7 NUDT10 MCC DLC1 ELL2 SOX14 SERPINA10 PDGFRB AARD CIMIP5 ARMCX1 STIL USP29 NR0B1 NOX3 GPR78 MICU3 P3H4 GPX3 CYP19A1 TRIML2 TMEM201 DIO1 TFF2 ZNF331 ADH4 NETO2 SLC35E4 SULT2A1 TSPYL6 FEN1 CRISPLD2 SASS6 SLC5A1 MRGPRX4 SERPINB2 KIF15 SRMS PDE1B INHA COL5A2 LHFPL7 SHOX2 C9 KIAA1549L DCBLD1 ADAMTS8 S100A12 BDH2 EGF GINS4 MAB21L2 GABARAPL1 SIGLEC6 TUBB4A CALCR TRIM43B TIPE3 FRZB TREML4 ASF1B CYP11A1 DEFB126 KCTD19 ADARB1 MATN3 FAM81A FCGR2A C11orf97 LMNB2 SSX4B OTOG NAALADL1 ZC3H11D UGT1A4 CSF2 TTC29 FRMD6 RNASE1 GALNT15 CT83 KCNA4 RAB3B LRCH2 HBA1 TBC1D26 PLCL1 ATF3 TUBB8 CGB3 RXFP3 CHAF1A CGAS CRH ESCO2 DNAH6 H2BW1 ARHGEF39 CREB3L3 IQCM PIM1 DRC7 LUZP4 BANF2 ARL14EPL CHSY3 SLC22A17 RPS4Y1 CNRIP1 CNTN1 ABCC9 CLIP4 NXPH1 GAD1 OSBPL1A PRSS38 ACSM5 FNDC1 ARHGAP20 HASPIN TCAP RAG2 RGS5 CCL14 CH25H MKI67 SLC7A3 MMP20 C5orf46 NPR3 F12 TAFA5 RGS4 CFHR4 NT5DC4 SPTBN5 FPR3 SNCG GEM PCARE SYT13 ELOA2 CRTAC1 MCM3 CATSPER1 ENPEP ABCA9 RDH8 FBXL7 NHS C11orf96 GLP2R CYSLTR1 NLGN4Y OR4N2 CMA1 SLIT2 GABBR2 CHADL PKIA KCNE4 TFDP3 ZBED2 EZH2 LOX BOLL KIT SERPINE1 PNMA5 ANXA8L1 ADGRV1 DNASE1L3 SLC13A5 AGBL2 CER1 F13A1 DPPA3 ALDH3A2 CTHRC1 ABCA8 AXIN2 NPPB KLHL13 KNTC1 PPDPFL ZFP36 BRIP1 LGR6 CPA3 FOXS1 GPR146 MTTP ABCA6 SPAM1 PBX4 GRP PSG7 LYVE1 VCAN CGB5 CDCA2 HEYL CYBRD1 LRRC36 KRT31 ADAM12 FAM229B LPAR1 P3H2 COL3A1 THBS2 RHEBL1 HCAR1 FOXRED2 POLQ SMPD3 KIF11 GTF2A1L FOXD4 SACK1A GRID2 LGI1 PTGFR MANEAL COLEC12 KCNK9 SEMA5B KCNK3 GNAI1 DHRS7 CDC25A TBC1D28 RADIL FOLR2 MGAT4C DNMT1 COL8A1 CLEC18C FRMD7 COX8C MYB TMEM71 TEX13B DDIAS SLC22A16 CC2D2A FAP SLC37A2 SLC24A2 SPINK14 PKD1L1 FAM9C CMKLR2 KLHL30 SYT16 CGB8 MAGEA9B GHR MRGPRX2 ZNF536 ADAMTS1 MSR1 ANXA8 SLAMF9 OPRK1 SAPCD2 SPATA31D1 TBX15 SNORC UGT2B15 UGT2B10 PROSER1 SEC61G INHBE TMEM196 NOX4 ANOS1 KRT73 TBC1D31 POLD3 DUSP1 COL10A1 MOGAT1 BGN DCN STMN2 LARP6 PDE3A HTR1F HAMP NDC1 TNFSF18 RIPPLY2 ABCB5 AKAP12 EPB41L3 STARD3 ANKRD1 PSCA RETN IBSP TAFA4 CDO1 BATF2 PAMR1 SPON1 PCDHGB7 SAMD12 UBE2QL1 RASGEF1C OLFML2B OLIG3 BST1 MS4A6E BMP1 TACR1 HBA2 HP INPP5J SLC12A7 SMARCD3 MAGEA11 PNMA6E FMO1 NUDT11 ZNF716 AQP10 CCT6A CTSG CDH20 SYCP2L ACKR3 MYL4 RCAN2 FKBP10 NKX2-4 SGCE SLITRK4 CLEC3A RORB NPR1 SMIM10L2B GRIA3 CCDC178 RNF43 F2R CNTN2 SOHLH2 ANKRD33 CKS2 DCLK3 TM4SF19 CD36 CENPI RTN4R INHBA DDR2 SLC17A9 TMEM200A RIMS1 MASTL ADRB3 SERPINB10 OR5M11 CDH10 CPE RECK MEI4 PLPPR4 CDH11 TSC22D3 UGT2B17 FNDC4 SLC17A7 PARPBP CEACAM16 HBB CLDN9 CIDEC CILP TLR2 SPATA21 CFAP157 F2 ARG1 CGB2 PTH1R MMRN1 UHRF1 KIF18B IL20 RBP7 ANKRD53 ZNF385C HSPB2 AGT VSX2 AVPR1A PAX1 TAL2 CT45A10 PABPC5 TNFAIP2 VWCE CRY2 ELOVL4 IER5L PAX7 MCM2 NCAPD2 MAPK10 MFAP5 PLAC1 SPARC CHRDL1 THY1 F7 DCLK1 GGN BORA AQP9 KRT72 SERPINA5 TXNIP SOCS3 CYTL1 ERCC6L NICOL1 BAALC TTPA DNASE1L2 ZNF385D SUPT20HL1 TMEM255A APOH LMNB1 UPK1B PRRX1 C1QTNF9 PHYHIP KIF2C DNAAF3 RTL8B MTBP AMHR2 FAM47C PDGFD H2BW2

Column: Table1.XLSX-Sheet5-Unnamed_1
Caption: Click here for additional data file
Genes (423): OR2C3 FNDC4 RAC3 H1-6 ATP2B2 VGLL1 CTSF GUCY2F GRID2 KRT7 GALNTL6 MMP20 IL6R APOB TBR1 KLF1 TM4SF19 BANF2 GAP43 COL6A6 SAMD7 DDN IQCM ASGR2 SLC16A7 ANHX SHISA2 GRM5 TEX13B KRT26 GPR15 TAL2 CD36 ESRRG MCM7 NUDT11 ADIPOQ MEIOB MBL2 PAMR1 FOXH1 KCNJ18 KRT79 INHA ZAR1L PIM1 BHLHA15 RIMS1 GAL3ST3 OR7C1 MTUS2 ZNF385C CLEC3A NPY2R TCHHL1 DCLK1 SLC20A1 DHRS2 HEYL FOXS1 NPR3 PON3 SERPINF2 ANXA8L1 BPIFB3 HBD SLIT2 HAND1 GABARAPL1 LRP8 HBB CGB3 DNASE1L3 CLPSL2 CPE PON1 SLC22A24 KCNK9 TMEM151B PCARE ATF3 SLC13A5 SLCO4A1 NAALADL1 CACNG5 PAQR9 MYOM1 EPO POTEM LBP SLC12A7 CPA4 MATN3 OTP SLC7A3 USH2A KLF10 CGB8 KRT31 HMGA1 LUZP4 CFHR4 TAFA4 MFAP5 GDF3 SOHLH1 KRT1 LIPK SLC6A15 TUBB8 MFSD2B SLC6A14 ANKRD1 ZNF761 SUPT20HL1 SYT13 DLX6 PLAC1 SEMG1 FKBP10 ABCB5 NEK3 COL26A1 BEX4 GRIA2 LRP1B RBP7 KRT73 PLPPR4 RND2 ANKRD53 XG LGALS7B FOXI2 SPP2 GAGE1 GABRA5 TMEM74 UGT2B17 GAD2 UPB1 CRYBB2 DBX1 TRARG1 SPTBN5 RNASE2 SLC22A16 ARPP21 PLAU MAGEA9B PKIA DAZL JPH4 PLD5 VCAN DUSP26 JUN CAGE1 UGT2B15 ST8SIA1 ARPC1B EPB41L3 DPPA3 APOE SVOPL EPYC SYCP2L PCOLCE2 TF APOA1 HRNR RADIL CNGA3 ST8SIA6 MYBL2 ZC3H11D PLA2G5 FGL1 METTL27 DRC7 VIP SUN3 CGB5 PTGIS IGFBP1 PLIN1 SNCG DLGAP2 LRAT LEAP2 SPX DMRTB1 VWCE ZNF195 CCER1 ITIH1 BTN1A1 TBC1D26 KRT84 TRIML2 NR0B1 PHYHIP STC1 PAK5 PNMA6E NPPB CYP26A1 ANKUB1 TNFRSF10A GADD45B FAM9B POU2AF2 ACSM5 SLC22A17 SDS BDKRB1 CNTN1 GHR KRT77 AARD OR8A1 SYNPR MAB21L2 GFRA1 ADAT2 SCGB3A1 NEK5 PLA1A ARMCX1 CSAG2 IL1RAPL1 GPC2 LRRC3B IMPG2 KLF15 CCL15 MGAT4C UBE2QL1 GCM1 EN1 CACNG3 SLC45A2 CSRNP1 FAM117A CYP27B1 H2BW1 DNAJB8 CYP11A1 NT5C1A LBX1 FABP4 MYL10 CIDEA C1QL2 CRH RFPL4A CREB3L3 F2 TLE7 TBC1D28 CYP1B1 GRP GYPA FRMPD2 FAM47C OR4N2 KRT33A HCN1 ADAD2 ATP8B3 LARP6 TUBB4A PAX3 CHAT MYH4 CTHRC1 ADRB3 SOCS2 CATSPER1 NKX2-4 GPC3 PHOX2A ANGPTL3 GABBR2 RFX8 XAGE5 SMIM10L2B OLFM3 OLAH ZFP36 SLC17A7 AS3MT LGI1 PNPLA5 AQP10 CTXN2 CRTAC1 CD300LG C8orf74 IGFN1 C14orf39 SLITRK4 ANXA8 F2R AMHR2 F7 OR2L13 SYT12 S100A7A RFPL4B UNC5D ZFP42 HBQ1 BRI3BP TACR1 TEX11 EGR1 POLR1G DUSP1 PAX1 P2RY6 PAEP BPIFA2 UCN IFITM10 PLG STRA8 ZBED2 DNAJB13 ART1 SIRPD SHOX2 BOLL ANKRD33 SERPINA10 NOX4 KCNG4 CDH10 CCDC178 FRZB OXTR ADGRD1 ADCYAP1 KCNG3 CALHM3 CYP19A1 TNNI1 FNDC5 ADAM7 DGKB PDE1B SGCE METTL1 OLFML2B MSR1 KRT75 GSG1 APOH WT1 H2BC26 COL6A5 VAX2 TOX2 ASZ1 THRSP RASGEF1C FAM181B DIO1 CLEC1B SYT14 SLC5A4 SLC27A6 RNASE10 HP NICOL1 SLC24A5 PSG9 HOXC5 FRMD7 TNFRSF25 PKHD1 RNF43 BAALC SEMA5B CCDC197 NRSN1 CA10 USP29 RTL8B GFRA4 KLHL30 NPY ZNF716 KCNA7 MYH6 PYCR3 DUSP9 FBP1 CER1 WNT8B ARL14EPL FSTL5 HMGA2 CRHBP PRSS38 GEM ELOVL4 TSPYL6 ATP6V0D2 ELSPBP1 SPACA1 GRXCR2 TMEM72 FTCD SLC12A1 MINDY4B ADH4 GABRB1 PYDC1 HCAR1 SMARCD3 MLIP TNFSF18

Column: Table1.XLSX-Sheet5-Unnamed_2
Caption: Click here for additional data file
Genes (191): GSTA2 XDH IFTAP TBC1D4 MASTL SERPINB2 NHS RAD51AP1 CTHRC1 SRMS LMNB1 VCAN MTTP PDGFRB POLR1A BCO1 TIMELESS NUPR2 FBLN1 FOXS1 CCL14 HTR1F C11orf42 KIAA1549L CEACAM16 C17orf78 AAMDC BDH2 FFAR3 AADAC PSD2 IL20RB DCAF12L1 CHADL CGAS CENPI CDH6 UPK1B CENPL CFAP157 NOP2 FAM81A ELL2 CCT6A CDH11 BMP1 ARHGAP4 GCG DDIAS MSH2 LOXL2 UHRF1 DCBLD1 INCENP CLIP4 ZNF536 SGO1 C11orf97 DCLK3 SERPINA10 TFF2 SUSD2 MATN3 NETO2 NXPH1 IBSP NOX4 CELA3B ANOS1 CHAF1A TMEM266 P4HA3 PKD1L1 RAI14 SPARC ECT2 CDC25A TLE5 GSTA3 OTC RADIL MMP13 HMCN1 FN1 MCM2 ASPN ESPL1 TCF21 PLXNA1 GPR42 CLSPN ABCG5 PAMR1 PSCA TNFAIP2 DHRS7 DNASE1L2 PNPLA1 SOX21 UGT1A4 SLC17A9 FOXRED2 LMNB2 HASPIN ANTXR1 DHDH DNMT1 ADAMTS12 COL10A1 F5 GDPD2 BTNL3 TAFA5 CIP2A FAM9C NEMP1 GUCY1A2 ACP4 PYY COL5A2 NOTCH3 F13B TMPO GRIA3 SERPINE1 FOLR2 ZNF367 POLQ CEP295 ADAMTS15 SYT16 CHSY3 MMRN1 AKAP5 PRAC1 FAP C5orf58 NCAPD2 RDH8 PLIN2 BGN NAT8 RNASE1 ATRNL1 MYL4 GINS4 SCNN1G KIF18B SLC26A3 LARGE2 LOX CCDC178 MLN CENPN NEUROG3 OLFML2B CDHR4 MAGEH1 NAALADL1 SYT13 INHBE SLC39A4 CYTL1 UGT2B15 COL6A3 MT1M GRB7 SLC45A2 AQP9 IGFBP1 CH25H INHBA NT5DC4 C1QTNF3 THY1 ACADM TMEM26 FANCA TWNK CSF2 MAGEA11 FNDC1 TBX15 FEN1 CHTF18 OTUD1 COL11A1 FCHO1 LTF PRRX1 HTR4

Column: Table1.XLSX-Sheet6-Supplementary_Table_6_The_intersection_of_the_mRNAs-OS_of_three_groups
Caption: Click here for additional data file
Genes (166): RASGEF1C RTL8B RBP7 UGT2B15 ABCB5 SNCG CER1 NPPB AMHR2 TBC1D26 TLE7 ATF3 VWCE CGB3 KRT31 MAGEA9B CLEC3A GADD45B CTHRC1 HBB PRSS38 PKIA DPPA3 NUDT11 AARD FNDC4 CGB8 PCARE FAM9B GEM MATN3 APOH ZBED2 DRC7 MLIP SLC22A17 BANF2 MAB21L2 NPR3 LUZP4 UBE2QL1 GRP IGFN1 CATSPER1 TUBB8 SLIT2 F2R CREB3L3 USP29 ZC3H11D HEYL ADH4 RNF43 OR4N2 BOLL TAFA4 KRT73 CYP11A1 SYT13 TUBB4A HCAR1 SUPT20HL1 TACR1 CPE NOX4 C1QL2 FAM47C RADIL FRZB NKX2-4 CNTN1 KCNK9 TAL2 PLPPR4 SERPINA10 SMARCD3 TRIML2 IQCM FRMD7 LARP6 EPB41L3 CCDC178 PLA2G5 GHR CYP19A1 SGCE SLC7A3 SEMA5B HP SYCP2L GABARAPL1 PCOLCE2 FKBP10 ZNF716 PAMR1 ADAD2 SMIM10L2B MFAP5 TNFSF18 SLC22A16 ARL14EPL PHYHIP DIO1 KCNA7 ANKRD1 GRIA2 SLC45A2 PLAC1 DCLK1 ADRB3 SPTBN5 ACSM5 CRH SLC13A5 TEX13B RIMS1 OLFML2B F2 DNASE1L3 TBC1D28 SLC17A7 ZFP36 CFHR4 F7 NICOL1 AQP10 ZNF385C MSR1 ANXA8L1 BAALC H2BW1 TM4SF19 CDH10 APOB PIM1 ELOVL4 ANKRD33 LGI1 VCAN CRTAC1 NR0B1 SHOX2 PDE1B IMPG2 CD36 ARMCX1 INHA ANXA8 GABBR2 SLC12A7 MMP20 ANKRD53 PNMA6E NAALADL1 CGB5 UGT2B17 KLHL30 TSPYL6 HAND1 FOXS1 GRID2 CPA4 MGAT4C DUSP1 PAX1 SLITRK4

Column: Table1.XLSX-Sheet6-Unnamed_3
Caption: Click here for additional data file
Genes (104): SPARC HASPIN CSF2 CLIP4 UHRF1 KIAA1549L DCBLD1 FNDC1 NETO2 LMNB2 RADIL CDC25A CEACAM16 DDIAS KIF18B UGT2B15 PKD1L1 LOX ANOS1 LMNB1 MAGEH1 CCL14 OLFML2B MTTP BDH2 INHBA MMRN1 PDGFRB TFF2 NOX4 CGAS RNASE1 VCAN FOXRED2 PRAC1 SYT16 GRIA3 ADAMTS12 SLC45A2 CHAF1A CCDC178 DCLK3 DNASE1L2 FAP FOXS1 CH25H MASTL FAM9C CTHRC1 PRRX1 PSCA CHADL CHSY3 SERPINE1 NT5DC4 ZNF367 SERPINB2 INHBE FEN1 CDH11 COL10A1 FAM81A TAFA5 NHS CCT6A ELL2 FCHO1 AQP9 P4HA3 BGN UGT1A4 FOLR2 DNMT1 CLSPN SLC17A9 THY1 CFAP157 TNFAIP2 NXPH1 DHRS7 PAMR1 MYL4 TBX15 NAALADL1 MCM2 RDH8 HTR1F SERPINA10 IBSP SYT13 GINS4 POLQ CENPI C11orf97 ZNF536 MAGEA11 UPK1B BMP1 TWNK NCAPD2 MATN3 COL5A2 CYTL1 SRMS

Column: Table1.XLSX-Sheet6-Unnamed_6
Caption: Click here for additional data file
Genes (15): UGT2B15 FOXS1 CCDC178 NOX4 OLFML2B CTHRC1 SERPINA10 MATN3 NAALADL1 SLC45A2 VCAN SYT13 RADIL PAMR1 IGFBP1

Column: Table1.XLSX-Sheet6-Unnamed_9
Caption: Click here for additional data file
Genes (14): OLFML2B VCAN NAALADL1 CCDC178 PAMR1 NOX4 RADIL CTHRC1 UGT2B15 MATN3 SERPINA10 FOXS1 SLC45A2 SYT13

Column: Table1.XLSX-Sheet7-SupplementaryTable_7_The_top_40_key_candidate_mRNAs-OS_of_the_overall-_early-_and_progressive-stage_STAD_patients
Caption: Click here for additional data file
Genes (39): MCM3 AGT KIF2C CDC25A SPARC EGF RAD54L KIF11 LMNB1 UHRF1 KIF15 KIT THY1 COL5A2 CDCA2 TLR2 THBS2 CHAF1A ASF1B CLSPN KIF18B MCM2 F2 ESCO2 DCN SERPINE1 FEN1 BGN GRIA2 ERCC6L NCAPD2 LOX MKI67 COL3A1 ORC1 EZH2 KNTC1 HP APOB

Column: Table1.XLSX-Sheet7-Unnamed_2
Caption: Click here for additional data file
Genes (39): PLG APOE CA10 MYH6 GAP43 MBL2 F2 SERPINA10 ATP2B2 FGL1 APOH FTCD JUN ADIPOQ SYNPR GRIA2 CYP19A1 CRH SERPINF2 GRM5 WT1 CYP26A1 GPC3 F7 GAD2 NPY SPP2 SLC17A7 VIP HP APOA1 IGFBP1 FABP4 ADCYAP1 GRID2 CACNG3 EPO PON1 APOB
